Gene lists read by software from the paper's tables and supplementary files (Rummagene). Names were converted to human gene symbols, whatever the organism studied; row order is not kept.

Genes (22): CCR4, CCR6, CCR7, CD14, CD19, CD24, CD27, CD28, CD38, CD4, CD8A, CEACAM8, CXCR3, CXCR5, ENTPD1, IL3RA, IL7R, ITGAE, KLRB1, NCAM1, NT5E, PTPRC
Column: ccr-22-0543_supplementary_tables_s1-s11_suppst1.docx-1-Antigen
Caption: Click here for additional data file

Genes (14): CD27, CD274, CD276, CD40, CD44, CD80, CD86, CTLA4, ICOS, IDO1, LAG3, PDCD1LG2, TNFRSF18, VSIR
Column: ccr-22-0543_supplementary_tables_s1-s11_suppst1.docx-2-Unnamed_0
Caption: Click here for additional data file

Genes (40): BIRC5, C8G, CARD9, CCL23, CCL7, CD207, CD24, CDK1, CEBPB, CXCL1, CXCL10, CXCL11, CXCL3, CXCL5, CXCL8, GZMB, IDO1, IL12RB2, IL22RA2, IL34, ITGB4, LAMP3, LCN2, MAGEA3, MAGEA4, MARCO, MASP2, MFGE8, PBK, PRAME, ROPN1, RUNX3, S100A7, S100A8, S100B, SPP1, TNFRSF11A, TREM1, TTK, ULBP2
Column: ccr-22-0543_supplementary_tables_s1-s11_suppst1.docx-5-Unnamed_0
Caption: Click here for additional data file

Genes (54): ALCAM, BATF, BCL2, BMI1, BST2, C4B, C7, CCL14, CD22, CD36, CDKN1A, CFB, CFD, CMA1, COL3A1, COLEC12, CTSG, CX3CR1, CXCL12, CXCL14, DPP4, DUSP4, EGR1, F13A1, FCER1A, FLT3, FOS, FOXJ1, GATA3, IFITM2, IGF1R, IKBKB, IL1R1, IL33R, IL6ST, JAM3, LRP1, LRRN3, MPPED1, MS4A2, MUC1, NEFL, NFATC2, NFATC4, PDGFRB, RORC, SIGIRR, SMPD3, SPA17, SYT17, TARP, TNFRSF10C, TPSAB1, TXNIP
Column: ccr-22-0543_supplementary_tables_s1-s11_suppst1.docx-6-Unnamed_0
Caption: Click here for additional data file

Genes (56): BRIP1, CCNA2, CCNB1, CCNE1, CDC25A, CHEK1, COL27A1, DNMT1, DTX4, E2F5, EGFR, ETV7, EZH2, FANCE, FEN1, FLNA, FZD9, H3-3A, HDAC2, HMGA1, HSPA1A, IL12RB2, ITGA6, ITGB4, ITGB8, LAMC2, MCM2, MCM4, MCM5, MCM7, MMP7, MSH2, MSH6, NPM2, PKMYT1, POLE2, PRKDC, PRKX, PTCRA, PTTG2, RAD21, RASAL1, RRAS2, SFRP1, SHC4, SKP2, SOX9, STMN1, SUV39H2, TCF7L1, TFDP1, TLX1, TTK, UBE2T, VEGFA, WNT5B
Column: ccr-22-0543_supplementary_tables_s1-s11_suppst1.docx-7-Unnamed_0
Caption: Click here for additional data file

Genes (76): AR, AXIN2, BAIAP3, BCL2, BMP4, CACNA1C, CACNA1D, CACNA1G, CACNA1H, CACNA2D2, CACNG1, CAMK2B, CCND1, CDKN1C, CHAD, COL3A1, COL4A6, CREB3L1, CRLF2, CXXC4, DKK2, DUSP4, DUSP5, EPOR, FGF10, FGF12, FGF16, FGF18, FGF22, FGF23, FGFR1, FGFR3, FLNC, FLT3, FUT8, GATA2, GATA3, GHR, GLI1, GLI3, GNG7, HES1, HGF, HSPA2, HSPB1, IGF1, IL5RA, IRS1, ITGA8, KIT, KITLG, LEPR, LFNG, LRP2, MAPT, MYB, NODAL, NR4A1, NTRK1, NTRK2, PDGFD, PLA2G4F, PRKAR2B, PRLR, RASGRF2, RET, RNF43, RUNX1T1, SETBP1, SFRP4, SHC2, SOCS2, SP1, TGFB3, THBS4, TNN
Column: ccr-22-0543_supplementary_tables_s1-s11_suppst1.docx-8-Unnamed_0
Caption: Click here for additional data file

Genes (18): BTLA, C3, CD209, CD36, DPP4, F13A1, FCER1A, FUT7, GZMA, GZMM, KIT, KLRC2, MEFV, MPPED1, MRC1, SPACA3, SPO11, USP9Y
Column: ccr-22-0543_supplementary_tables_s1-s11_suppst1.docx-9-Unnamed_0
Caption: Click here for additional data file

Genes (9): ARG1, CCL17, CCL18, CCL22, CCL5, IL10, IL10RA, MRC1, MUC1
Column: ccr-22-0543_supplementary_tables_s1-s11_suppst1.docx-10-Unnamed_0
Caption: Click here for additional data file

Paper: PMC9561554
